Paper: PMC4050357
Gene lists read by software from the paper's tables and supplementary files (Rummagene). Names were converted to human gene symbols, whatever the organism studied; row order is not kept.

Column: mmc1.pdf-0-DESCRIPTION; mmc2.pdf-9-DESCRIPTION
Caption: Document S1. Supplemental Experimental Procedures and Table S1
Genes (36): ACTC1, ADAM19, ANKRD1, ARHGDIB, ASB9, ASIC1, BCL11A, BMP4, CACNB3, CDH5, CLSTN2, CNN1, COL11A1, COL4A1, COL4A2, COPG2, CPA4, CPE, CX3CL1, CXCL14, CYGB, CYP1A1, DENND2A, EDN1, EDNRA, EFNB2, ENC1, ESAM, FGF2, FLI1, FLRT3, GATA3, HBEGF, SKIDA1, TCIM, WLS

Column: mmc1.pdf-1-HES4; mmc2.pdf-10-HES4
Caption: Document S1. Supplemental Experimental Procedures and Table S1
Genes (36): HEY1, IFFO2, IL32, ITGA3, LDB2, LEF1, LRRN3, LTB, LYPD1, MAMDC2, MAP1LC3C, MT1X, MXRA7, MYL9, MYLIP, NIPAL4, NPPB, NR0B1, NR2F2, OLFM1, P3H2, PCDH7, PDLIM3, PDLIM7, PEAR1, PFKP, PHLDA2, PLAC8, PLAU, PLK2, PTGER4, PYCARD, RGS20, RHOJ, SFRP2, SLC2A12

Column: mmc1.pdf-2-SORBS2; mmc2.pdf-11-SORBS2
Caption: Document S1. Supplemental Experimental Procedures and Table S1
Genes (22): SPP1, SPRY4, SULF2, TAGLN, TFPI, TGFB2, TGM2, THBS3, THBS4, THY1, TM4SF1, TMEM178A, TMEM88, TNFRSF21, TNFRSF6B, TUBB6, UBD, UGP2, VCAM1, VWCE, WNT2B, ZNF467
